Paper: PMC4915541
Gene lists read by software from the paper's tables and supplementary files (Rummagene). Names were converted to human gene symbols, whatever the organism studied; row order is not kept.

Column: rrw002.nxml--Irradiation
Caption: values were determined by comparing irradiated cells with unirradiated controls. Using a threshold of 1.**5**  The list of up- and downregulated genes in the LDR 10 Gy group compared with the HDR 10 Gy groupUpregulated in LDR 10 GyCD109IL1RAPSLC7A11GDF15Downregulated in LDR 10 GyTHBS2TANC2MKXGALNT13PRAME
Genes (8): VN1R4, OR5M3, ZC3H15, OR4N4, C1orf105, CYP24A1, C6orf58, MGST1

Column: rrw002.nxml--Gene_symbol
Genes (5): AREG, ZNF845, CRYAB, PRAME, IL18

Column: rrw002.nxml--Gene_expression
Genes (9): MKX, THBS2, TANC2, GDF15, IL1RAP, GALNT13, SLC7A11, PRAME, CD109
